Paper: PMC3018735
Source: Rummagene, which extracts columns of genes from supplementary tables. Genes are given as human symbols even where the study used another organism, and not in the table's order.

Column: v1.xml-Table_1-FigureKey
Genes (19): RPS17, RPS24, FAU, PSMD1, RPS16, RPS13, RPS21, RPS26, RPS28, RPS5, RPS18, RPS15, RPS29, RPS19, RPS23, RPS25, HTR1E, RPS27, RPS20
